Paper: PMC5514923
Gene lists read by software from the paper's tables and supplementary files (Rummagene). Names were converted to human gene symbols, whatever the organism studied; row order is not kept.

Column: oncotarget-08-37478-s004.xlsx-significants_BH_0_5_2hits-Unnamed_17
Caption: (Supplementary Table 2). Of these 2,008 proteins were identified in all five cell types (**Supplementary Table 3**)
Genes (1910): ANKRD17 PPA1 CPSF7 UAP1 COPE SORD DUSP3 RAB18 RPS2 MED23 MAT2B STK24 U2SURP COPZ1 ALDH7A1 PDS5B USP15 CLUH MYOF UBXN4 ESYT1 KTN1 SLC25A1 ILF2 MYO1C DDX23 PLPBP EIF2B1 RAB39A PAFAH1B1 IQGAP2 UBE2I PSMC1 NPM1 CDK1 NAPA SRSF5 PNPO PFDN5 TOMM34 NPEPPS ERH UBAP2 LRRC47 UBTF EPB41L1 PITPNB CAB39 GALK1 LPCAT1 ECH1 PDCD10 NASP PDLIM5 SEC23B CHCHD3 SCRIB SERPINB1 PSMC2 DARS2 ITGAV MYDGF FAM162A ECHS1 RPS20 ACOT9 MTREX CKAP5 EXOSC10 PSMA6 GLOD4 NUBP2 GOLPH3 KIFBP EEF1D TOP2A ME1 GPS1 H1-0 PGRMC2 CTSB PDCD6IP SF3A2 LAS1L SMC2 CAND1 ELOVL1 PSMA2 GNB2 DHX16 NUP205 AASDHPPT ANP32A TUFM STAG2 RTN3 CD59 GTF3C3 GALNT2 DDX24 MRPS7 UPF2 CCT6A SLC4A7 PRPF8 DIP2B CASP7 LNPEP SUMF2 EIF4A1 PES1 KPNB1 EIF3M OGDH PFN1 WBP11 EIF4E SRSF3 QNG1 MRPL3 DNAJC11 NUP155 PABPC1 ME2 PYCR1 DSP EIF6 SERPINH1 SPTAN1 TRIP13 CTSC TOMM40 CRK SPAG9 MSH6 RPN1 PPID STMN1 MAP2K1 AHSA1 TRAP1 FLOT1 STIM1 UBXN1 PSMD2 POLR2B UQCRC1 SWAP70 U2AF2 ASNS GRSF1 TIGAR LBR ENAH CAMK2D PAWR PRPF40A NAA10 SEL1L PRDX4 RPA1 COXFA4 USP39 PTRH2 TRIO PKM PSMD11 AP3M1 HMGCS1 GNS RPS18 STX7 PDHB CAVIN1 PHGDH HMOX2 HLA-A IDI1 LRBA BAG6 SLIRP CYFIP1 RPS27A PRPF3 PSMD13 CSE1L ABCC1 TMCO1 GLO1 ARF5 FTL DNTTIP2 CNN2 USP10 PON2 CCAR2 ATXN2L AKR1A1 KIF4A DUT TOMM70 EPHX1 NUP188 TOR1AIP1 ANXA7 RPS8 TMX1 CAST PARP1 MTPN ARPC1A PTPN11 SFN SUGT1 GRPEL1 UACA ACTN1 ARHGEF2 PLS3 ATP5F1B CLPTM1L NIT2 NOP16 HNRNPU PPP3CA TPI1 PTPN23 PTP4A2 BPNT1 CBX1 PGM2 CLTB MAP1B TXNL1 XPO5 TKFC MCCC2 UNC45A SCAMP2 LANCL1 DIAPH1 DDX10 RPL18 HIP1R SMC1A MRE11 KIF5C RETSAT SKIC2 DNAJC7 TIMM44 HMBS TSR1 SH3GL1 HACL2 UBR4 KIF11 MVP MARCKS RPLP2 LMNB1 RUVBL1 WNK1 SYAP1 RAB35 TMSB4X UHRF1 RPL26L1 ACTN4 PMM2 TMPO LMAN2 CYFIP2 RRAS2 MYO1B DPYSL2 AK1 PFN2 PBDC1 USP47 CSNK2B RPAP3 NUDT5 WASF2 FUS HNRNPA0 LEO1 SAR1A FOXK1 PYGB EDF1 IK NCKAP1 EIF3K COPS6 RPS6KA3 WASHC5 EIF2AK2 RECQL PA2G4 PAFAH1B3 RAD50 AIP MPST PPL ELOVL5 ZNF638 TNPO3 GNL2 HTATIP2 XPO7 PSMB4 POLR2A REEP5 AACS TXNRD1 SNX12 TJP1 UBE2K SURF4 PTGES2 PELO DDOST RPL35 VDAC2 IARS1 GYS1 PUS1 ARPC2 AGL PSMB2 USP13 SNRNP70 TOP2B PSMD6 THOP1 PRRC1 GIPC1 CARS1 LIG3 MGST3 MATR3 UTP14A CUL2 PPIA VPS4B HEATR1 SAE1 ATP13A1 AP1M1 CTSD PDIA4 SND1 NAA25 PTCD3 PDXDC1 PRPF19 TWF2 RPS12 UBQLN1 CLINT1 PGAM1 TMEM109 COPS5 RPL27 CCT8 MYH9 EIF2S2 HNRNPL DNAJA1 ADH5 METAP2 FXR1 ACADM SART1 RAB32 RIC8A DDX46 PNN CHMP4B AFG3L2 IARS2 RBM3 MIF PRKCI HCFC1 VPS28 SDHB TUBB3 APEX1 AP3S1 BLVRB NARS1 CMPK1 SLC25A10 MMUT TMEM41B HGS PDAP1 RPS15A ARL2 UBE4B ATP5F1A TSN THEM6 UFC1 CCT4 ACLY PRPF4 RPS16 RAP2B COX5B HIBADH TRA2B TXNDC5 BRAT1 RAP1B METTL1 COX4I1 KIF5B ZC3H11A COX5A EIF4G2 SMC3 ADK BCAS2 DNAJB1 RNF20 DDX5 SNRPG SSB AATF AIFM1 RALY FUBP3 EML4 EMG1 TRMT112 TRAPPC3 GTF3C4 COPS8 MYH14 PURA ATP5PD CCDC47 HSPA6 PSMC6 VPS13C ACTR1A HIGD1A NAXE RAB14 TBCA PCBP1 GCLM MTHFD1 DYNC1LI1 SLC2A1 PRP4K PRDX6 KIF23 NCLN SDHA CTNNB1 SOAT1 ISOC1 TPP2 ACAD9 PBK APRT TUBA1C HDAC7 PABPC4 EIF3G RBM15 NUP107 NUP153 DNAJC9 ARL3 SEC24A ACAA2 SNRPC AP2M1 RPL13 H2AX PDE12 RPL24 MTHFS ABHD14B NUP93 PRMT5 SART3 DDX17 GCN1 CALR IQGAP1 ARPC1B NAT10 EDC4 CUL1 PLCG1 SYNE2 ECE1 CNDP2 TRIR CCT2 CKAP4 HSPB1 RACK1 KPNA2 PIK3C2A SLC7A1 AAAS HSP90AA1 EBNA1BP2 PARK7 NCAPG ATP1B3 FBL LYPLA1 ATAD3A TUBB4B PARVA STAT1 PSMD14 CACYBP GEMIN5 CANX STT3B VMA21 ATP6V1A FLII ACOT7 CDIPT SRSF11 EIF3F MAN1B1 COMT DHX38 OSBPL8 PFKP DLST SRP68 EFTUD2 HSP90AB1 SEPTIN9 RPL34 PPP6R3 CSDE1 MTCH2 BUD31 CALD1 FAF2 ITGB6 YWHAQ THRAP3 MACF1 RPL36A SLC25A11 PFDN2 GNL3 MPDU1 CLIC1 DDX3X PLOD3 WDR77 H1-2 HADHA CBFB RPL23A EIF4G3 DSTN PRMT1 NSF RPL8 BIRC6 CYCS ETFB MOGS YWHAB CNPY2 TCP1 SUMF1 DHFR HADHB ARHGDIA FKBP3 PSMD3 TMED2 CHD4 DHCR7 SNX1 PDCD5 SSR4 UBA1 PPP1CB RTN4 NXF1 ACTR3 RSL1D1 SF1 LUC7L3 PFKM PTMS HDDC2 SNRPD2 SEC63 ELAVL1 YBX1 NHLRC2 INF2 OLA1 LCMT2 XRN2 RPS28 PTGES3 UGP2 FKBP15 CRKL LAMC1 MTDH CUL4A GTF2I MAPRE1 NIF3L1 RPL37A PMPCA RNPS1 SRRT NCBP1 PSMG1 BTF3 EIF2B5 SDCBP HSDL2 ETF1 GMFB SEPTIN7 BMS1 HSD17B12 NPLOC4 DBNL RAD23B CDC42BPB ACTG1 SMS AK2 HDLBP YTHDF2 SCAF11 PSMA3 DNM1L RRBP1 RPL29 EWSR1 PODXL RPS27 DRG2 ANXA4 CHMP5 EMC7 LSM6 FIS1 GTF2F1 AP2A2 GNA13 ARHGAP35 SLK LSM4 TPD52L2 HTT VCP CTNNA2 SEC24C EIF2B4 ARFGAP2 HSD17B4 CS NNT TACO1 NUCKS1 TFRC PSPC1 PCBP2 SEPTIN11 PSMB5 GLG1 SPTBN1 PRPSAP2 NSUN2 RHOA COPB2 DDX39A ACTBL2 PPP6C RPS29 STRAP RTRAF VARS1 UFD1 P4HB LETM1 LDHB RPL30 OGT HNRNPUL1 SRP54 PXN PICALM CAPZA2 RFC2 MMS19 DPM1 TXN COPS7A ATP6V1H EIF3A API5 RPL36AL CTNNA1 PWP2 SUCLG2 HUWE1 NOP2 TOMM22 CPNE3 ERC1 DDAH2 SRSF1 RPS11 PSIP1 PCNP CTTN RBM19 EXOSC4 PFAS EFCAB5 KRT18 SRRM2 TLN1 ZC3HAV1 SYNE1 NRDC EMC2 COA3 HNRNPD MCM6 NOC2L MTHFD1L ATIC G3BP2 KHDRBS1 JPT1 RHOG GMPS RPL9 SMU1 ARHGAP1 RPL7A WDR36 SNRPF NELFB SET PUS7 GPI SSBP1 RPS19 ATG7 TMEM43 NAA15 CALU EIF3L AKR7A2 IWS1 DDX21 SFXN1 ZPR1 CAPZB GBE1 RAVER1 FANCI UMPS EIF3D PRPS1 TRIM25 CAPNS1 EIF3I SH3BGRL MDH2 GAR1 KLC1 RPL21 ALDH1B1 FERMT2 AP2B1 RPS5 TMEM126A PPP2R2A NCSTN MON2 GSR FDPS UGDH EPPK1 LUC7L2 RPL4 UCHL3 COPS3 RAB1A GBA1 ASPH CCDC22 SMARCA5 CLIC4 EIF5 NOC3L PRPF6 PSMB1 NAP1L1 PSMD7 LAMTOR1 EPRS1 PSMB7 VCL GANAB SMC4 ATP5F1D CFL2 CSTB LMAN1 PLIN3 IPO7 ETHE1 SSRP1 UBR5 PPP2R1A PHB1 NENF DNAJC10 IPO11 SGTA STAT3 TMEM33 PEX3 PIGS ARCN1 MLEC SUPT6H ADSL EEF2 ATP10D CIRBP TMED4 PLEC NDUFA8 IGF2BP1 TMOD3 AP3D1 ABCF3 MDH1 CTNND1 MANF ANKHD1 FAHD1 MRPL4 PDCD11 CYB5B FLNA TRIM28 P4HA2 SCARB2 EIF2S1 ANXA5 UBE2M COPG1 NIBAN2 VTA1 PSMA4 RPN2 CD2AP JUP SF3B3 CTSA PNPT1 YARS1 VDAC1 LTA4H CDC37 NANS TAF15 TPT1 UCHL5 UBA2 LIN7C PSMF1 RPL11 PIK3R4 HADH RBM14 ORMDL2 ITPA DDX18 YLPM1 SERPINB6 SEC61A1 HNRNPK MPHOSPH10 MCM2 EIF1AX RANBP2 PPP2R5D TNPO1 NDUFA9 GSTK1 FAF1 ACO2 CAPRIN1 PSMB3 SEPHS1 NSFL1C USP7 RPS24 AP1G1 PTMA POLR1C MCM3 HSPA4 PUM3 DYNC1H1 ARPC3 SIN3A RPRD1B SRPK1 IMMT SUMO2 MAP4 SRSF7 CAD ELP1 CHD1 HSP90B1 CAP1 GOLGA3 PSME4 AKR1B1 VAV2 EIF3J HACD3 FLOT2 CTR9 DDX27 RUVBL2 OCIAD1 ILK NCEH1 TUBB8 BLMH HSPH1 CDC73 CDV3 ADI1 CHTOP CNP CUL4B DNAJB11 TMED9 RAB10 TBCE MAN2A1 PPFIA1 MAP2K2 DOCK7 TXNDC12 MTOR RBM39 DCAF1 HINT1 ESD DECR1 ETFA PDXK HSPE1 YARS2 PAPSS1 HSPA5 SF3B2 MAGED2 FKBP9 TRIP12 SYNCRIP NUDCD1 CDK2 STIP1 NUDCD2 CCDC86 NUP133 KANK2 TIAL1 USP24 HNRNPH3 POFUT1 CHORDC1 PTGR1 HNRNPM RNF213 HSPD1 GAK DLAT FKBP1A EIF4B MKI67 CYB5R3 SKP1 DHRS4 COPB1 RBM25 ZFPL1 TTLL12 APOBEC3G PRRC2C OSBP GBF1 EIF3H CCDC124 ABCE1 CCT5 RPLP1 MRPS22 SNRPD3 PRKRA EFHD2 COASY CLTC ATP1B1 RPL31 RPS23 PELP1 ANKFY1 PSMC5 GSTO1 LARP1 PSMD9 EIF3E SRPRA SSR3 KIDINS220 BAZ1B MAT2A COPS4 SEC13 ISOC2 RPL12 SEC61B WDR11 FBXL18 MDN1 EXOC2 FEN1 BRK1 MYH10 PSMC3 TOP1 MYO5C NQO1 DCTN3 RAB5C PAK2 STXBP3 SQSTM1 CDC42 VASP SSR1 PDLIM1 HSPA8 TBC1D9B UFM1 FAM50A TSFM DARS1 SNX6 CEBPZ DNM2 CNBP KATNAL2 CISD2 SARS2 RCC2 DHX9 SMARCC1 ASCC3 TK1 RANGAP1 ATXN10 PGM3 PSMA5 HEXB FAM120A H1-4 CPT1A HARS1 PGP TUBB6 SYMPK PCYOX1 PFDN6 AKR1C3 TMX2 SAFB2 LYPLA2 AP1S1 RAB8A PSMD12 ATP2A2 AKR1B10 GFPT1 AARS1 CYRIB CPSF1 NOP58 MAP1S DRG1 PDCD6 H1-10 ATP5PB USP5 HP1BP3 SPCS2 MYG1 CSTF3 PEA15 OSTC DHX15 VDAC3 MYL6 DDX54 LAMP2 BID PYCR3 PPIB MRPS34 RPS7 SYPL1 AP2A1 FARSB RPL19 RPL37 UGGT1 EMC3 UBE4A XRCC5 RNPEP DHX29 NSA2 OXSR1 YKT6 DEPDC7 YWHAH NCOR2 PIN1 ALDH16A1 PGAM5 LRPPRC XAB2 AGFG1 SEC23A ATP5PO EMC1 BCLAF1 SLC25A13 VAC14 AQR CORO1B PREP PSMA7 SEC16A TPR AKR1C2 CPSF2 SUPT5H GART NHERF1 RAI14 PPIH PSMB6 ERGIC1 NDUFS3 DLD KPNA4 ANP32B SEC22B CORO1C ALDH18A1 XPOT DNPH1 RAB13 GTF3C1 RAB7A NOLC1 TES SPCS3 SON OSBPL11 ABCF2 NRBP1 RAB6A DCTN2 ACSL3 TBCD HMGB2 CLTCL1 APEH SAFB GRHPR DEK C1QBP ARL8B VPS26A HDGFL2 MPRIP SCAMP3 ZNF326 NTMT1 COTL1 DIS3 PNP SF3B1 GNPDA1 VPS45 DPP3 RAB2A SCFD1 NPM3 MCTS1 PPP1CC RPL7L1 EIF3B LMO7 CHAMP1 NPC1 LRRC59 NUP85 ENO1 PFDN1 IDH1 PPCS TPM3 PLOD1 TMSB10 SNW1 SRRM1 YWHAZ RPS6 NUP160 PPP5C RAB21 POGZ SMCHD1 EZR LARP4 DCTN1 TRIM33 PVR ZC3H15 RFC1 PRPF31 GGH RPS9 RBBP7 TP53BP1 PRRC2A DAZAP1 PDS5A MRTO4 SRP72 IDH2 CHP1 TEX10 SPECC1L OGA PRDX1 ALDH3A2 SAMHD1 CBR1 VPS29 PLRG1 ACTL6A SNRPD1 ARPC5 RPS3 DHX30 AHCTF1 UBE2H SF3A3 PSMD4 CCT3 IPO5 ACACA ANXA1 BANF1 BSG PPP1CA DHX36 ILF3 CCAR1 GMPPA RBX1 BZW1 CAV1 SRSF9 SNRNP40 TM9SF3 TARDBP GET3 FUBP1 UBE2O RPL15 USP8 ATP5F1C RRAS HSPA1A SUB1 DBN1 PSME1 NAGK TUBA4A ZNF207 LMNB2 RPL22 BYSL ANXA3 LONP1 ACBD3 PLOD2 XPNPEP1 NUDC PITRM1 CAPN1 BCAP31 SLC1A5 GORASP2 GSS PRDX5 ALDOA OAT TUBGCP2 ATP2B4 TIMM13 CLIP1 STOM SLC7A5 PSMD1 AP1B1 EXOSC9 P4HA1 NUDT21 GNPNAT1 DTYMK GOLGB1 RPP30 APMAP H2BC12L MTCH1 PGD NCAPD2 PSAP GATD3 ADAR ABCF1 FH NOL6 NONO NUCB2 ALDOC CWC27 SFXN3 CNOT1 PACSIN2 EIF4G1 GOLT1B CLASP1 CLPTM1 CYP51A1 ERP44 NOP56 HNRNPH1 GGCT RSF1 TCEA1 RDH11 SQOR PPFIBP1 IDE HMGN2 SMARCAD1 PISD GFM1 MCM7 TMED7 RPS14 RPL3 DAP3 GATAD2B TARS1 CARM1 INPPL1 AIMP1 DCUN1D1 RBM28 SLC25A12 CRYZ CASK SRM EHD2 SCAF4 PSME3 PSME2 WDR1 ZYX TRA2A CBR3 DNAAF5 TUBGCP3 RCN1 LTN1 MSH2 RSU1 MYBBP1A ADSS2 FN1 ERLIN2 H2AC18 XPO1 IDH3A PEBP1 SCCPDH PUM1 TTN TIMM50 UPF1 PHB2 FKBP11 TIPRL SNU13 NOP9 LASP1 FARSA PPIC H3C15 COLGALT1 HDGF LMNA SETD3 TUBB SUPT16H EEF1B2 SERBP1 UBAP2L SMARCA4 NDUFS1 CTBP2 PDIA3 SUMO1 EEF1G GLRX3 PTPA DKC1 VBP1 SNRPA1 PSPH EIF4A3 DNAJC3 TRIP6 CAPZA1 USP14 MCM5 SRP14 ACADVL UBE2L3 PPME1 PEPD RAB5A TCERG1 DDX20 PTK2 ZFR HMGA1 CNOT9 RPL17 CDK5 MACROH2A1 GNAS SNRPA WARS1 PAIP1 RABGAP1 SLC25A5 IMPDH2 ERO1A EXOC4 HINT2 YWHAG RO60 OTUB1 CTPS1 RPL23 YWHAE RPL6 CHMP4A IPO4 SCYL1 MESD LARS1 LAMP1 ARFGEF2 TKT IPO9 LDHA SKIC8 LPP TSG101 TMEM214 GDI1 LRRC40 EIF5B ZC3H14 RPS25 PTBP1 ARHGEF1 PNPLA6 UTRN ITGA2 RPL10A DDX42 PRKACB TBL2 RRP12 EHD1 PRKCSH S100A10 GPD2 PAICS S100A16 EEA1 SAP18 BCCIP SNX2 DERL1 LAP3 PSMC4 AIMP2 PDHA1 OSBPL9 DNAJC13 H1-3 KPNA1 NACA RER1 ADNP SACM1L CELF1 CSTF2 HNRNPA2B1 CPSF6 ACAT2 KDELR2 RTCA MAPK14 CSRP1 RPF2 USO1 HNRNPAB AHCY COPS2 ATL3 NIPSNAP1 ATP5ME LSS DDX6 NLN ATP1A1 ATP6V1G1 PPIL1 GAPDH HMGN1 KHSRP TMED10 SEC23IP PSMA1 STMN2 PFKL BUB3 SUN2 PAFAH1B2 MCM4 CPOX TMEM258 RPL32 CERS2 TST ROCK1 BLVRA SCRN1 DDB1 SLC25A6 PKN1 PABPN1 ERP29 ATP6V1B2 AHNAK ATP6V1E1 TFG DST MSN SOD2 LRP1 RAB3GAP2 NUP98 PSMD5 VIM TWF1 PYGL ARHGEF7 ANP32E GNL1 RPL18A HSD17B10 SUCLG1 NOL11 CPSF3 RBM12B RBM27 RHOT2 RCC1 MAGOHB EMD PLCB3 RPL36 SLC25A4 PUF60 RNH1 RTCB ACP1 EBP ANXA6 QSOX2 CDC5L EGFR TECR ATL2 ELAC2 CBX5 PDLIM7 TXNDC17 RCN2 CLTA RPS10 AFG2A SCP2 ZW10 PRKAR2A FSCN1 FIP1L1 DDX50 HNRNPDL MYO1E RAN TAGLN2 RPL13A RPS4X NEMF MTX2 SEC31A HMGB3 EIF2A RPL14 MCMBP LIG1 KDM1A KIF13B CD9 GOLGA2 DAD1 GDI2 MRPS5 S100A6 FTH1 PPP1R12A HNRNPR PCNA NMT1 MAPK1 FASN FASTKD4 SNAPIN SLTM NCAPH NDUFS2 PRKAA1 FMR1 SOD1 RPE PDIA6 GAPVD1 ROCK2 TRRAP VAPB IGF2R PSMD10 RRM1 HM13 EXOC7 CPNE1 ABCD3 UQCRC2 URB1 DIABLO PCMT1 SPR RAB5B SMG1 ZMPSTE24 SRSF10 PRDX3 RPL27A CBX3 UNC5CL CHERP ESYT2 SAMM50 SFPQ UBE2Z ARF4 CNOT12 BAX ALDH9A1 REXO2 FAU MT-CO2 PGK1 NT5C2 GOT1 SHMT2 SKIC3 BRIX1 NHP2 WDR18 RPL7 SRI BTAF1 POR RBM12 RPS13 MTHFD2 DDX39B HYOU1 DIMT1 TPM2 CAT FKBP4 SLC25A3 RPS21 NUMA1 MYO18A TM9SF4 SLC12A2 ACAA1 VAT1 CC2D1A CUL3 MAP7D1 LRRFIP1 HAGH RBM8A NSDHL PRKDC HK1 SNRNP200 ARF6 MYO6 ALYREF UTP20 HSPA4L SEC24B SRSF6 RPS15 SLC25A24 LGALS3 AP3B1 RBBP4 CCT7 PSMD8 ARL1 NAA50 RANBP1 LACTB2 NDUFB10 HNRNPA3 ITPR3 HIBCH THOC2 TRAM1 GNAI2 POLR2E TXNDC9 GRB2 GIGYF2 BAG3 CYC1 ATP2B1 CTNNBL1 PGRMC1 TPM4 KARS1 NUCLEOLIN HEBP1 STOML2 RAE1 VAPA SF3A1 HPRT1 PPP1R10 RDX IDH3B H6PD SRPRB RALA RARS1 TBL3 POP1 MRPL19 MOV10 PRPSAP1 G3BP1 UBE2V2 HSPA9 WASHC4 SRP9 TALDO1 GNB1 DDX1 SMPD4 YBX3 RPS3A RPL10 CZIB CYB5A XRCC6 BZW2 CFL1 SNX3 BTF3L4 TMTC3 TUBB2B PGLS ATP5MG ACAT1 CSNK2A2 STAM NDUFV2 POLR1A GTPBP4 S100A11 TCOF1 DNMT1 DYNC1I2 PRKAR1A ACIN1 UTP4 HNRNPUL2 UBA6 ANXA11 PPM1G RPRD2 STXBP1 NUP214 H4C1 RAB3GAP1 FLNC TP53RK SCYL2 VPS35 LIMS1 UFL1 RPL28 RPL5 SMARCC2 HNRNPF DDX47 STT3A KNTC1 GOT2 SUPV3L1 CAPN2 GFUS EIF4H NEK7 SBDS ERAP1 COPA ACTR2 CMAS FTSJ3 ITGB1 H1-5 RPL35A G6PD PCK2 HNRNPH2 FHL2 HAT1

Column: oncotarget-08-37478-s002.xlsx-20160315_proteinGroups_Emodin_s-Unnamed_1
Caption: identify proteins binding to emodin-coated sepharose beads compared to ethanolamine-blocked control beads (Figure 2A, **Supplementary Table 1**)
Genes (633): AIFM1 NELFB CDC5L KHSRP MRPS28 LUC7L2 CLIC4 PRDX1 DDRGK1 RPS16 ZFR PTGES2 RSU1 EBNA1BP2 PPP1R12A BAG2 ATXN2L EEF1G IDH3A PABPN1 MTHFD1 SMARCE1 SAE1 RPL4 CAPZA1 PGD PRDX2 MRE11 EMC7 ATG3 PHB1 KRT18 RPL31 RPS4X SLC7A5 MRPL44 NANS TLN1 GAPDH SSB THRAP3 CCT6A UQCRC1 MYL12B CBR3 FASN AKR1A1 KATNAL2 GLRX3 FKBP3 HNRNPA0 DDX39A RPL18 CSNK2B KTN1 SOD2 OGFR SRSF9 SKIC8 PSMB1 MTDH XRCC5 TM9SF1 RAB5A CCDC86 LMAN2 RPS8 PDIA4 PGM1 ACTR3 AHCY ACAT2 RPN1 CAPZB ANXA6 MSN SART1 DSTN RPL5 ASPH ETFB TCP1 RPL14 NSUN2 MAP4 USP5 LRRC59 PSMD9 SYNE1 RALA FUBP3 ALDH1B1 ARHGDIA ATP10D LRRC47 CACYBP TARDBP HSPD1 ATAD3A COPS4 RPS21 CCT8 FUS FLNA SLC25A6 P4HA1 IDI1 SF3A2 RPS24 HNRNPH3 PDIA3 ACAT1 HNRNPC ACO2 LASP1 TIMM13 RRBP1 PNN DDAH2 PDXK RTCB NOP16 TPM4 PLEC DNAJB1 PSMC2 CTNNA1 NCAM2 HYOU1 SEC61B RPS29 MRPS23 SAP18 CRIP2 RAB6A TPI1 NQO1 VAPB RPL36AL ADSL RPL8 U2AF2 SNRPD3 HSPA5 PYM1 CHCHD3 RTN3 RBM25 BCAS2 H1-2 TXLNA YWHAQ ACTN1 HNRNPA3 UBE2L3 HNRNPUL1 ERO1A RPS7 EMD PPIB PSMC6 PSMD7 RPS14 RPL19 CLU YARS1 CARS1 TMEM258 PMM2 LRPPRC MRPL1 TFRC RANBP1 GET3 PHGDH ATP6V1G1 UCHL3 C1QBP PPIA EEF1B2 ZC3H15 MRPS35 WBP11 MFAP1 STX7 UBA1 PCBP1 YWHAZ SPC24 GANAB STX10 MRPS22 HSPB1 ETFA UBXN1 STOML2 CNDP2 G6PD ENO1 RPL9 CHTOP YWHAG RPL12 LGALS3BP RPL17 RPS27 EEF2 EIF4B FH MRPL13 TPM1 CDC42 TOP1 HP1BP3 EWSR1 LMNA PHB2 RUVBL1 MYH9 MRPS34 SSR4 ELAVL1 H3C15 CCDC47 AIP PPP2R1A PTBP1 SPTAN1 PRDX5 IDH2 NDUFB9 PPA2 DBN1 ALYREF ATP5F1A TUBB6 CNOT12 CKAP4 YWHAH DCTN2 MUC16 ERP44 NAXE DNAJC9 RSL1D1 RPL21 LRPAP1 RPL15 SNRPD1 SSR1 SRRT PGK1 TUFM SFPQ RPS19 NAP1L1 CCT7 SUMO1 ANP32A NAA10 CCT3 NDUFB10 HLA-A SRSF6 USO1 SF1 XRCC6 NAPA PDHB BLVRB H1-5 PGRMC1 ACAA2 HMGB1 SNAP23 SLC25A5 DCTPP1 AARS1 RPS3 RPL30 TMA16 PRKCSH ATP5F1D HNRNPA2B1 APRT NAP1L4 PSMD11 PDLIM1 RPL27 SDHB PSMA3 PPIC COPS2 MRPS26 RBBP4 SPCS2 SLC3A2 PSMC5 NOP2 SCO2 PAIP1 RCN2 IPO5 TMED10 SRSF1 MRTO4 STUB1 TRMT10C G3BP2 MRPS7 CHMP5 IQGAP1 PRDX3 USP14 CPSF6 PCBP2 ECHS1 KHDRBS1 FUBP1 API5 SEPTIN9 RPL10A KPNB1 THOP1 PSMA5 PSMC3 PSMD13 PURB MAD1L1 S100A6 PSPC1 DHX15 PBXIP1 AK1 LMNB1 ATP5PO MDH1 ACTN4 ILF2 MAT2B SF3A3 PSMB6 CLINT1 DNM1L NUP62 EEF1D CLTA MRPS18B HMGB2 TOMM70 UQCRFS1 UBE2M EIF2S2 KRT19 LRRFIP1 ANP32B OXSR1 SNRNP70 LONP1 TMED9 PDHX EMC4 PSMC4 TKT RPL23 CAPZA2 HTATSF1 WDR1 MRPS31 HIBADH GRB2 PABPC1 LDHA LETM1 BTF3 CDV3 KPNA2 SRSF5 TAGLN2 CHMP4B RPL29 SHTN1 DNAJC8 ZYX SLX9 NUP54 RANGAP1 SNRPA1 CBX3 MRPL11 MRPL38 RPL24 MRPL43 ERP29 AK4 AKR1C2 SSBP1 RTRAF RPL6 PABPC4 HNRNPF NPM1 LAP3 MAGED2 HMOX2 PRDX6 RPS13 RTN4 DIAPH1 SNRPA CLTC TRIM28 NAMPT VDAC1 CSTF2 PTMS CFL1 LGALS1 EIF3F VDAC2 TMPO CA2 EIF2S1 NSFL1C AHNAK CS IPO7 RPS3A HNRNPAB ATP5MG IMPDH2 DHX9 DAP3 SFXN1 MAP7 RBM3 HSPA8 UCHL5 HGS WARS1 SLC1A5 GOLGA2 RPS9 DLST LGALS3 COX5A RPS23 SF3A1 CTSD CALR DDX21 MFF PPL ATP1B1 TNPO1 PEX14 SLC25A24 PRRC2C SND1 RPS11 DEK MRPL28 RPS5 LARP1 EIF4E EXOSC3 RCN1 PPM1G MRPS27 PDIA6 FAU GDI2 RPRD1A ACIN1 NUCLEOLIN GSTM3 MYL6 HNRNPH2 RPL32 ERGIC1 EXOSC6 POLR1C SDF4 TMEM109 SRSF7 DNAJA2 GTF2I PACSIN3 MRPL58 PGLS PSMB4 GOT2 MTHFD2 CHLSN SFN PA2G4 SLC25A3 PTGES3 ACTBL2 RPL18A RPL36A MRPS9 AK3 RPS18 COPS3 CHP1 RPS20 GORASP2 COPZ1 IGF2R IDH1 SYNCRIP CLIC1 PCNA BAG6 YBX1 YTHDF2 STRAP NUDT21 RPL13 PDCD4 HNRNPD SRP14 PAFAH1B3 CCT2 DNAJB11 TUBB3 HNRNPH1 SEC22B RPL10 RAN RPL22 RPS12 PSMA4 ATIC FEN1 P4HB RMDN1 HSP90AB1 NDUFS1 ATP1A1 TOR1AIP1 PSMD4 RPLP2 CCT5 CBR1 YBX3 EIF3K PSMC1 RBBP7 GATAD2B CALU EIF3J BCAP31 TPR TCEA1 SPTBN1 DDX17 EHD1 PCMT1 PURA RPL23A CANX ALDOA HSPA1B MCM2 TUBA1C TMED4 RPL28 SRPRB NONO CCT4 FKBP4 RPL35 RAB1A GATD3 NASP RFC4 BAG3 ILF3 HSD17B10 ANP32E SNRPD2 EIF4A1 SMARCC2 RPL36 RACK1 UBAP2L SNX1 PARP1 PSMA1 MYH10 FKBP11 SCO1 GRHPR MIF HSPA9 NDUFAF4 ATP5F1B DNAJA3 NACA H1-10 CYC1 RPS25 VAPA CAPRIN1 SF3B6 SNX3 NIBAN2 CAPNS1 ARL3 NDUFA5 EBP RPS6 TRAP1 MAT2A SERPINH1 HNRNPDL TARS1 AIMP1 YWHAB CLTB PSMA6 GNL3 LIN7C HSPH1 EIF6 MOV10 MAPRE1 RPL11 RPS15 RBM8A RPL34
